Source: Rummagene, which extracts columns of genes from supplementary tables. Genes are given as human symbols even where the study used another organism, and not in the table's order.

Genes (36): CCL15, CCL17, CCL11, CCL19, CCL23, CXCL13, CCL16, CXCL1, CCL5, CCL18, CCL7, CCL3, CXCL10, CCL21, CXCL11, CCL2, CXCL9, CCL27, CCL4, CCL26, CCL25, CXCL2, CXCL16, CCL13, CXCL6, CXCL12, CCL14, CX3CL1, CCL8, CCL20, CXCL5, CCL28, CXCL3, CCL22, CCL24, CXCL8
Column: jciinsight-10-190149-s247.xlsx-Fig_1C_left_-_chemokines-Unnamed_0; jciinsight-10-190149-s247.xlsx-Sup_Fig_S1C_left_-_chemok-Unnamed_0

Genes (28): CCRL2, ACKR4, CXCR2, ACKR1, CXCR1, ITGB1, CCR2, CCR3, ACKR2, CCR10, CCR1, HRH4, CXCR5, SDC1, ACKR3, CCR7, CCR5, CX3CR1, CXCR4, SDC2, CCR9, SDC4, CCR4, CXCR3, CD4, CXCR6, CCR8, CCR6
Column: jciinsight-10-190149-s247.xlsx-Fig_1C_right_-_receptors-Unnamed_0; jciinsight-10-190149-s247.xlsx-Sup_Fig_S1C_right_-_recept-Unnamed_0

Genes (10): CCL5, CCL11, CXCL8, CCL2, CXCL9, CCL27, CXCL1, CXCL12, CXCL10, CCL4
Column: jciinsight-10-190149-s247.xlsx-Fig_2F-Unnamed_0

Genes (11): CCL2, CCL4, CXCL10, CXCL9, CXCL11, CXCL5, CCL20, CXCL8, CCL11, CCL5, CXCL1
Column: jciinsight-10-190149-s247.xlsx-Fig_3C-Unnamed_0; jciinsight-10-190149-s247.xlsx-Fig_3F-Unnamed_0; jciinsight-10-190149-s247.xlsx-Fig_4A_PANC-1-Unnamed_0; jciinsight-10-190149-s247.xlsx-Fig_4A_SK-MEL-28-Unnamed_0; jciinsight-10-190149-s247.xlsx-Fig_4A_SJSA-1-Unnamed_0; and 2 more

Genes (10): CXCL5, CCL2, CXCL1, CXCL10, CCL4, CXCL8, CXCL11, CCL20, CCL11, CCL5
Column: jciinsight-10-190149-s247.xlsx-Fig_5C_PANC-1-Unnamed_0

Genes (15): TNF, IL18, CCL3, IL2, CCL7, MIF, ICAM1, HGF, TNFSF10, IL16, IL7, LIF, KITLG, IL6, IL9
Column: jciinsight-10-190149-s247.xlsx-Sup_Fig_S3C-Unnamed_0

Paper: PMC12487834
